Gene lists read by software from the paper's tables and supplementary files (Rummagene). Names were converted to human gene symbols, whatever the organism studied; row order is not kept.

Genes (6): EBF3, EPHA4, SOX9, PITX1, MYC, SHH
Column: nihms-2115343.nxml-Table_1-Target_gene

Paper: PMC12551408
